Paper: PMC11827851
Gene lists read by software from the paper's tables and supplementary files (Rummagene). Names were converted to human gene symbols, whatever the organism studied; row order is not kept.

Column: jci-135-178558-s240.pdf-2-Unnamed_1
Genes (35): ALOX5AP B2M BTG1 CCL5 CD52 CYBA GIMAP4 GIMAP7 GNLY HLA-A HLA-C HLA-DPB1 IFI27 IL32 ISG15 ISG20 KLF2 LTB MAF MAL NPC2 ODAPH PLAAT4 PTGDR RNASEK RPS4Y1 S100A4 S100A6 S100P S1PR4 SAT1 TIMP1 TNFRSF4 TXNIP TYMP

Column: jci-135-178558-s240.pdf-3-HLA-DRB1
Genes (36): ARL6IP5 ATP6V0E1 BST2 CD37 CD3D CST7 CXCR4 EGLN3 EMP3 EPSTI1 FTH1 FXYD5 GIMAP1 GSTK1 HLA-B HPGD IFI6 IL17RB IL2RG IL3RA IL7R ITM2B ITM2C JUNB LIMD2 LIME1 PBXIP1 RABAC1 RNASET2 RNF213 S100A11 SELPLG SOCS3 TMEM50A TRADD YPEL3

Column: jci-135-178558-s240.pdf-4-HLA-E
Genes (38): ARL4C ARLN ATP6V1G1 BRI3 C1QBP CCL1 CCL3 CCL4 CSF2 CSTB ETV7 FABP5 FTL GABARAP GADD45G GIMAP5 HLA-F HSPA1A IL10RA IL13 IL5 LGALS1 LGALS3 MXD4 NPM1 OPTN OSTF1 POLB PPP1R14B RAN RIPOR2 RPL22L1 SLFN5 SQSTM1 TMEM59 TMSB4X UQCRB ZBED2

Column: jci-135-178558-s240.pdf-5-IL3
Genes (37): ATP5MC3 CCT2 CCT5 CCT6A DCTPP1 DDX21 DUSP4 EEF1E1 EIF5A HSP90AB1 HSPD1 HSPE1 IER3 IL2RA IL4 LDHA LIF LTA MRTO4 MT2A NME1 NME2 NUCLEOLIN ODC1 PDCD5 PGAM1 PPA1 PRDX1 RANBP1 RPL5 RPS17 SLIRP SNRPF SRM SRSF7 TOMM5 TOMM6

Column: jci-135-178558-s240.pdf-6-LMNA
Genes (37): ATP5MC1 CAVIN3 CCT3 CCT7 CD70 EBNA1BP2 EEF1B2 EIF1AX EIF4A1 GTPBP4 HSP90AA1 IMPDH2 LSM5 MYC NDUFAB1 NHP2 NOL7 NOP16 PHB1 PRELID1 PRMT1 PSMA2 PSMA7 PSMB5 PTGES3 RPS26 SEC11C SERBP1 SNRPA1 SNRPB SNRPD1 SNRPE SRI SSBP1 TOMM40 VDAC1 YBX1

Column: jci-135-178558-s240.pdf-7-NDUFAF8
Genes (37): AHI1 ASPM BANF1 BTF3 CDK6 CYCS EHBP1L1 EIF4G1 HSP90AB1 HSPA8 KPNB1 LONP1 LYAR MBD3 MKI67 MRPL12 MRPL3 MT-ATP6 MT-ATP8 MT-CO1 MT-CO2 MT-CO3 MT-CYB MT-ND1 MT-ND2 MT-ND3 MT-ND4 MT-ND4L MT-ND5 MT-ND6 NOP56 NSD2 PTPN7 RABL6 RPL7 RPL8 TIMM13

Column: jci-135-178558-s240.pdf-8-TOP2A
Genes (36): ANKRD11 ARHGAP30 BCLAF1 C21orf58 CCDC88B CCND2 CENPF EIF3B FBL FLNA GNL3 GOLGA8A HDLBP HNRNPAB HNRNPH1 HNRNPU LAG3 LMNA MACF1 NCAPH2 NOLC1 PAICS PHIP PKM RAD21 RIF1 RRM2 SMARCA4 SMC4 SRSF1 TCOF1 TMPO TRIM28 TUBB UQCRC1 ZAP70

Column: jci-135-178558-s240.pdf-9-HELLS
Genes (37): ARGLU1 ATAD5 BRD4 C6orf62 CD320 CENPE DKC1 DYNC1H1 EIF3A H1-2 H1-3 H1-4 H1-5 H2AC20 H3C4 H4C3 HSPD1 KIF20B MCM4 MCM7 MYH9 NFATC2IP NUSAP1 PDS5A PNN PRRC2A PTBP1 RPS3A SEC61A1 SF1 SMG1 SPEN STMN1 TAF1D TFRC VCP ZBED2

Column: jci-135-178558-s240.pdf-10-HIST1H3B
Genes (38): BIRC5 CDK1 CDKN2D CDKN3 CENPF CENPM CKS1B CKS2 DUT GTSE1 H1-4 H2AC11 H2AC12 H2AC14 H2AC16 H2AX H2AZ1 H2AZ2 H2BC9 HMGB1 HMGB2 HMGN2 MKI67 PCNA RRM2 SPC25 TK1 TOP2A TPX2 TUBA1B TUBA4A TUBB TUBB4B TYMS UBE2C UBE2S UBE2T ZWINT

Column: jci-135-178558-s240.pdf-11-PRC1
Genes (37): ATAD2 AURKB CALM2 CARHSP1 CDCA3 CDCA5 CDCA8 CENPA CENPU CENPW CEP55 CLSPN CRIP1 DEK DTYMK ESCO2 FAM111A FBXO5 H1-10 H3C8 IDH2 KIF11 KIFC1 MXD3 MYBL2 NCAPH NUDT1 PBK PCLAF PTMA SAC3D1 SIVA1 SMC2 SMC4 SNRNP25 TMEM106C TMPO

Column: jci-135-178558-s240.pdf-12-KIF2C
Genes (37): ALOX5AP ASPM BTG1 CD27 CD7 CFAP95 CKAP2L COXFA4L3 DNAJC9 EEF1A1 GIMAP7 GZMA HJURP ID2 IFITM2 ITM2B MAD2L1 NCAPD3 NCAPG NUCKS1 OST4 RGS10 RHEB RPA3 RPL10 RPL30 RPL34 RPS14 RPS19 RPS27 RPS28 SAMSN1 SMC3 TACC3 TPT1 TRAPPC6A TUBA1C

Column: jci-135-178558-s240.pdf-13-RPL39
Genes (38): BATF CD37 CD48 COMMD6 CORO1B CST7 CSTB CYSLTR1 EGLN3 FILIP1L GBP5 GIMAP1 GIMAP4 GYPC IL4R LEPROTL1 LGALS3BP MAL NDFIP2 NOP53 PFDN5 PLAAT4 PLAC8 PTGIS PYCARD RPL19 RPL28 RPL32 RPL37 RPS10 RPS12 RPS13 SARAF SOCS1 SPINT2 SSR4 TNFRSF14 TXNIP

Column: jci-135-178558-s240.pdf-14-PTGER2
Genes (36): ATP6V1G1 CAPG CLSPN DUT EIF3K ETHE1 FAU GIMAP5 GZMM HCST HIGD2A IRX3 NSMCE1 PPIB RPL10A RPL11 RPL13 RPL18 RPLP1 RPS15A RPS29 RPS4X RPS4Y1 RPS8 RRS1 SATB1 SERF2 SLBP SLC25A6 SLFN5 SMDT1 TCF7 TNFSF10 TOMM7 TRIM22 XBP1

Column: jci-135-178558-s240.pdf-15-GINS2
Genes (38): ATAD2 CARHSP1 CDC6 CDT1 CENPU CHAF1A CORO1B COXFA4L3 DEK DHFR DNAJC9 DNMT1 E2F1 FAM111B FEN1 GIMAP7 GMNN GZMA HELLS HNRNPF IDH2 MCM3 MCM4 MCM5 MCM6 MSH6 NASP NDUFB1 ORC6 PCNA POLE3 PSIP1 SIVA1 SNRNP25 TK1 TYMS USP1 WDR76

Column: jci-135-178558-s240.pdf-16-PCLAF
Genes (38): ALOX5AP ARPC3 ASF1B BARD1 BRCA1 CCNE2 CDC45 CDCA7 CDK4 CENPK CENPM CENPX CHEK1 CSTB DTL FTL GCHFR HINT1 IFI27L1 IFITM2 IL32 LSM2 LTB MAL MCM2 MCM7 NME4 NR2C2AP PFN1 POLR3K RFC4 RMI2 RPA2 RPA3 SVIP TMEM106C TPT1 UNG

Column: jci-135-178558-s240.pdf-17-NDUFA6
Genes (38): BATF CCL5 CD27 CD7 CD8A CD8B CTSC CTSW CXCR6 DCTPP1 ETHE1 GZMA GZMB GZMK HCST HOPX IER3IP1 ITGB2 KLRK1 LIME1 LY6E MCM10 NKG7 PRDX2 PRF1 PRIM1 PRKDC PTGIS PYCARD RANBP1 RFC2 RNASEH2C RPLP1 SNRPB SSR4 STK17B TALDO1 XCL1

Column: jci-135-178558-s240.pdf-18-PECAM1
Genes (37): ABI3 AIF1 CD96 CLEC2B COTL1 COXFA4L3 CST7 CTSD CXCR3 EVL FILIP1L FXYD2 FYB1 GBP5 GRAP2 GSTP1 GYPC GZMH GZMM HAVCR2 HTATSF1 ID2 IFITM2 IL16 JAML KRT7 LCP2 LRRN3 PAG1 RFLNB RNF125 SERPINB9 SLAMF7 STK17A TESC TIAM1 TOP1

Column: jci-135-178558-s240.pdf-19-XBP1
Genes (38): ANXA1 BTG1 CAPG CD3D CD3G CD44 CD52 CD55 CDCP1 CSF1 DOCK10 DPP4 DUSP6 EOMES FCER1G FKBP11 GAB3 HIF1A IL18R1 ITGA1 ITM2B KLF13 LAG3 MAL MT1F NCR3 NELL2 PIK3CD PTPRC RCBTB2 RGS10 RIN3 RPS19 SLFN5 SPINT2 SYNRG THEMIS TXNIP

Column: jci-135-178558-s240.pdf-20-LAPTM5
Genes (38): ARL6IP1 ASPM AURKA BIRC5 CALM2 CCNB1 CCNB2 CDC20 CDCA8 CDK1 CDKN3 CENPE CENPF CEP55 CKS1B CKS2 DLGAP5 GTSE1 HMGB2 HMGN2 IL4R JPT1 KIF2C KPNA2 MKI67 NUF2 NUSAP1 PLK1 PRC1 PTTG1 TOP2A TPX2 TROAP TUBA1C TUBB4B UBALD2 UBE2C UBE2S

Column: jci-135-178558-s240.pdf-21-HMMR
Genes (38): AURKB BUB1 CCNA2 CDC25B CDCA3 CDKN2D CENPA CENPW CKAP2 DCTN3 DEPDC1 H2AZ2 HJURP HMGB3 HP1BP3 KIF11 KIF14 KIF20B KIF23 KLF2 KNSTRN KRAS LGALS1 LSM5 MXD3 NEK2 NUCKS1 PRR11 SDCBP SGO2 SMC4 STMN1 TACC3 TUBA1A TUBA1B TUBB UGP2 VIM

Column: jci-135-178558-s240.pdf-22-SPTBN1
Genes (23): ARHGAP11A BUB3 CDK2AP2 CKAP2L COX8A DTYMK EMC9 GRK6 H2AX H2AZ1 HMG20B KIF20A KIF4A KNL1 MAD2L1 PIF1 RAC2 RAD21 REEP4 SGO1 SMC2 SUN2 TMPO
